Paper: PMC4997811
Source: Rummagene, which extracts columns of genes from supplementary tables. Genes are given as human symbols even where the study used another organism, and not in the table's order.

Column: v1.xml-Table_1-Gene
Genes (6): CD1D, CTLA4, KLRD1, KLRG1, NKG7, TNFSF13B
